Paper: PMC2637520
Source: Rummagene, which extracts columns of genes from supplementary tables. Genes are given as human symbols even where the study used another organism, and not in the table's order.

Column: v1.xml-Table_1-Gene
Genes (7): CYP1B1, LOXL1, MYOC, OPTN, PAX6, PITX2, WDR36
